Paper: PMC4535709
Source: Rummagene, which extracts columns of genes from supplementary tables. Genes are given as human symbols even where the study used another organism, and not in the table's order.

Column: v1.xml-Table_3-Mutation
Genes (6): ASXL1, CBL, DNMT3A, EZH2, RUNX1, TET2
